Paper: PMC8344595
Gene lists read by software from the paper's tables and supplementary files (Rummagene). Names were converted to human gene symbols, whatever the organism studied; row order is not kept.

Column: suppdata11_chomcyto_antiviral_synergism_bbab249.xls-bottom_panel-Unnamed_0
Caption: antivirals [nine known antivirals, two potent SARS-CoV-2 candidates nitazoxanide and hydroxychloroquine (HCQ)] (Figure 3A, **Supplementary Data 11**)  Click here for additional data file
Genes (11): AURKA, CCNB1, DAG1, HMGCS1, INSIG1, KIF20A, MYBL2, NPC1, PSRC1, STMN1, TUBB6

Column: suppdata4_crispr_hits_bbab249.xls-Hits_Daniloski_fdr0_1_lfc1-gene_id
Caption: screening datasets from [10–14]. These studies identified 152 host factor genes critical in SARS-CoV2-infection (**Supplementary Data 4**)  Click here for additional data file
Genes (36): ACE2, ACTR2, ACTR3, ARPC3, ARPC4, ARPC4-TTLL3, ATP6AP1, ATP6AP2, ATP6V0B, ATP6V0C, ATP6V0D1, ATP6V1A, ATP6V1B2, ATP6V1C1, ATP6V1E1, ATP6V1G1, ATP6V1H, CCDC22, CCDC93, COMMD2, COMMD3, COMMD3-BMI1, CTSL, FBXO33, HDAC9, IFTAP, PCDH17, PIK3C3, RAB7A, SNX27, SPEN, VMA12, VPS26A, VPS29, VPS35, WASHC4

Column: suppdata4_crispr_hits_bbab249.xls-Hits_Hoffmann_fdr0_1_z0-Gene
Caption: screening datasets from [10–14]. These studies identified 152 host factor genes critical in SARS-CoV2-infection (**Supplementary Data 4**)  Click here for additional data file
Genes (30): ALG5, ALG8, ANAPC5, CSDE1, CSNK2B, CUL2, DCAF7, EIF4E2, EMC1, GIGYF2, GPAA1, HS2ST1, INTS4, MOGS, NPC2, PABPC1, PCF11, PRIM1, PSMD4, RAB10, RAB14, RAB2A, RHOA, SCAP, SRP19, SRP54, TPT1, VPS11, VPS39, ZBTB35

Column: suppdata4_crispr_hits_bbab249.xls-Hits_Schneider_fdrSig_z4-Gene
Caption: screening datasets from [10–14]. These studies identified 152 host factor genes critical in SARS-CoV2-infection (**Supplementary Data 4**)  Click here for additional data file
Genes (59): B3GALT6, B3GAT3, B4GALT7, CDIPT, CMPK1, COG2, COG3, COG4, COG7, COG8, CSNK2B, DCPS, DHX36, EP300, EXOC2, EXT1, EXT2, EXTL3, GDI2, GPHRA, GPHRB, HEMK2, HIRA, HMGCS1, HS2ST1, HSCB, JAGN1, MBTPS1, MBTPS2, MED12, MED15, MED23, MGAT1, NDST1, PCYT2, PYROXD1, RAB6A, RGP1, RIC1, RPP21, RTCB, SCAP, SELENOI, SLC35B2, SNRNP40, SREBF2, TADA1, TAF6L, TM9SF3, TMED10, TMED2, TMEM106B, TMEM41B, TOM1, TRIM28, TTC4, UBE3D, VAC14, XYLT2

Column: suppdata4_crispr_hits_bbab249.xls-Hits_Wang_score0_0001-id
Caption: screening datasets from [10–14]. These studies identified 152 host factor genes critical in SARS-CoV2-infection (**Supplementary Data 4**)  Click here for additional data file
Genes (21): ACE2, ARF5, B4GALT7, CHD6, CUL4A, CYS1, EGR1, EXOC2, EXOC8, EXT1, EXTL3, MBTPS2, MYOCD, PCDH19, PLIN2, RHBDD3, SCAP, TAS2R41, TM6SF1, TMEM106B, VAC14

Column: suppdata4_crispr_hits_bbab249.xls-Hits_Wei_1st_v2avg3-Gene
Caption: screening datasets from [10–14]. These studies identified 152 host factor genes critical in SARS-CoV2-infection (**Supplementary Data 4**)  Click here for additional data file
Genes (15): ACE2, ARID1A, DPF2, DYRK1A, JMJD6, KDM6A, LDB1, PHIP, RAD54L2, SERTAD4, SH3YL1, SMAD4, SMARCA4, TRAF3, UBXN7

Column: si_covid19_chomcyto-210523_bbab249.docx-0-Unnamed_0
Caption: processes (‘cholesterol homeostasis’ [15] hereafter) were enriched, with genes NPC1, INSIG1 and HMGCS1 involved (**Supplementary Figure S1A**)  Click here for additional data file
Genes (12): AURKA, CCNB1, DAG1, HMGCS1, INSIG1, KIF20A, MYBL2, NPC1, OCA2, PSRC1, STMN1, TUBB6
